Gene lists read by software from the paper's tables and supplementary files (Rummagene). Names were converted to human gene symbols, whatever the organism studied; row order is not kept.

Genes (28): ATG5, ATG7, BAK1, BAX, CDC42, DNM1L, EYA1, GAPDH, HSPA1A, HSPD1, MMP2, MT-CO2, MYF5, MYF6, MYH6, MYOD1, MYOG, MYOZ1, MYOZ2, OPA1, PAX7, PCNA, PXN, RAC1, SGK3, SIX1, SQSTM1, VIM
Column: Table1.docx-0-Gene
Caption: Click here for additional data file

Genes (12): ATG5, BAX, DNM1L, GAPDH, HSPD1, MAP1LC3B, MYF5, MYH6, MYOD1, OPA1, PAX7, PCNA
Column: Table1.docx-1-Antibodies
Caption: Click here for additional data file

Paper: PMC10126414
